Paper: PMC9492672 (part 3 of 35)
Gene lists read by software from the paper's tables and supplementary files (Rummagene). Names were converted to human gene symbols, whatever the organism studied; row order is not kept.

Column: 41467_2022_33140_MOESM5_ESM.xlsx-322320_3_data_set_6842449_rh6lh-MIC_Knn_m8
Caption: segregation, we identified pathways that are differentially weighted in each microglia subtype using gene module**2**  Supplementary Data 2
Genes (468): A3GALT2, ABCA13, ABHD12B, ABHD2, ABHD5, ABLIM1, ABTB1, ABTB3, ACACB, ACOT11, ACP3, ACSL5, ACTN1, ADAM8, ADCK1, ADCY4, ADD3, ADGRA2, ADGRA3, ADGRE3, ADGRF1, ADGRG3, ADPGK, ADPRS, ADSS2, AGTPBP1, AIM2, AKAP9, ALAS1, ALDH3B1, ALOX5, ALPL, AMN1, AMPD3, ANKRD13A, ANKRD18B, ANKRD22, ANKRD6, ANO10, ANTXR2, ANXA1, ANXA3, ANXA4, AOAH, APAF1, ARFGEF1, ARHGAP30, ARHGDIB, ARHGEF1, ARL6IP6, ARSB, ASPH, ATP11B, ATP23, ATP8A1, ATP8B4, ATP9A, ATXN1, B4GALT5, BATF, BAZ1A, BAZ2B, BBS7, BCL2A1, BCL6, BCORL1, BEND7, BFSP2, BLTP3B, BMX, BPI, BRAF, BST1, C12orf42, C1RL, CA4, CACNA1C, CACNA1F, CAMP, CAPRIN2, CASP4, CAT, CBFB, CCDC125, CCDC88C, CCM2L, CCNJL, CD200R1, CD22, CD300A, CD300LB, CD300LF, CD33, CD44, CD46, CD47, CDC7, CDCA7, CDK14, CDK6, CEACAM8, CEP20, CEP63, CEP85, CHRNA9, CHST2, CLEC12A, CLEC4A, CLEC4D, CLEC6A, CLINT1, CMTM6, CMYA5, CNGB1, CNOT10, CNOT11, CPD, CPEB2, CPM, CPNE3, CREB5, CRISP2, CRISP3, CRISPLD2, CRLF3, CRYBG1, CSF3R, CSGALNACT1, CTDSPL, CYB5R4, CYBB, CYFIP2, DACH1, DBNL, DCBLD2, DCST1, DENND4A, DESI2, DGKD, DHDDS, DHRS3, DIAPH1, DMXL2, DNAH17, DNAJC24, DOCK5, DOK3, DPP4, DYM, DYSF, ECHDC1, EDEM3, EEIG2, EEPD1, EHD1, EIF4E3, ELL, EMB, ENTPD7, ERG, ERLIN1, ETV6, EXOC6, FAR2, FASLG, FBXO45, FCAR, FEZ2, FGD3, FGR, FLI1, FLNA, FLOT1, FOCAD, FREM2, FRK, FRY, GALNT16, GALNT3, GBE1, GCA, GCH1, GFI1, GFOD1, GLIPR2, GLT1D1, GMFG, GMIP, GNG2, GOLIM4, GPD2, GREB1, GRK6, GTF2E2, GYG1, H2AC20, HBB, HCK, HELB, HIP1, HK1, HK3, HNRNPLL, HS3ST3A1, HTR4, IGF1R, IGSF6, IL10RB, IL18RAP, IL1R1, IL2, IMMP1L, INAVA, INHBA, IPMK, IQGAP1, IQSEC3, IRAK3, IRF1, IRS2, ITGA1, ITGAM, ITGB2, JAK3, JARID2, KCNG4, KCNK12, KDM1B, KIAA1958, KIF13B, KIF21B, KIF2A, KLF5, KLF7, KLHL2, KLK5, LAIR1, LATS2, LAYN, LBR, LIMK2, LMO2, LMTK2, LPCAT2, LRP8, LRRFIP1, LSS, LTA4H, LTF, LYST, MACROH2A1, MAP3K1, MAPK14, MAPKAPK3, MARVELD2, MCEMP1, MCTP2, MCU, MEGF9, METTL9, MGAM, MGAM2, MGAT4A, MICU1, MIER1, MINDY4, MISO1, MLLT3, MMP27, MMP8, MMP9, MMRN2, MOGAT1, MPO, MPP7, MR1, MRTFA, MS4A3, MSRA, MTDH, MTF1, MTMR3, MTMR8, MXD1, MXI1, MYB, MYH9, MYO1G, NCF1, NCF2, NCF4, NCOA1, NCR1, NEDD4, NET1, NHLRC2, NIN, NKAIN1, NLRP12, NOSTRIN, NRBF2, NRG2, NUCB2, OTC, OXCT1, PADI4, PAG1, PAK3, PAXBP1, PDE1C, PDLIM5, PDZD8, PEAK3, PGD, PGLYRP1, PHACTR2, PHKB, PHYKPL, PIK3R6, PKM, PKN2, PLAC8, PLAUR, PLBD1, PLCB1, PLD1, PLSCR1, PNPLA2, PPP1R12A, PPP2R5A, PPP4R1, PRAM1, PROK2, PROM1, PSTPIP1, PSTPIP2, PTBP3, PTDSS1, PTGDR, PTGER2, PTGES, PTPN12, PTPN13, PTPN22, PTPN7, PXN, PYGL, QPCT, RAB18, RAB27A, RAB37, RAB44, RALGAPA2, RASGRP2, RASSF2, RELL1, RETN, RETREG1, RFC1, RFLNB, RFWD3, RGS14, RGSL1, RIN3, RIT2, RNF149, RNF217, RNF24, RPH3AL, RPIA, RTN3, RUNX1, S100A12, S100A8, S100A9, SAMD8, SCIN, SCYL3, SEC63, SELL, SEMA4A, SERPINB1, SFXN1, SFXN5, SHROOM4, SIK3, SIRPB2, SLC12A6, SLC16A13, SLC22A15, SLC39A8, SLC44A2, SLCO3A1, SLCO4C1, SLMAP, SMG6, SNX31, SORT1, SOS2, SPINT2, SPNS2, SPNS3, SPTLC2, SRGN, SRPK1, SRPK2, ST6GALNAC2, ST7L, STAM, STIM1, STK17A, STK17B, STK26, STK38, STOM, STOX2, STXBP5, SUCO, SVIL, SYNE1, SYTL3, TAF3, TANK, TBC1D10C, TBX18, TCF24, TCN1, TCP11L2, TESK2, TET2, TEX2, TKT, TLE4, TMEM120A, TMEM131L, TMEM154, TMEM231, TMEM40, TMEM45B, TMEM63A, TNKS, TPM4, TREM1, TRIM14, TRPM6, TSPAN2, TTC39C, UBE2E3, UBTD1, UGCG, VCL, VOPP1, VPS50, WDR5B, WDSUB1, WIPI1, WLS, WRN, YTHDF3, ZDHHC18, ZEB1, ZFAND3, ZMPSTE24, ZNF438, ZNF516, ZNF700, ZNRF1, ZYG11B

Column: 41467_2022_33140_MOESM5_ESM.xlsx-322320_3_data_set_6842449_rh6lh-MIC_Knn_m9
Caption: segregation, we identified pathways that are differentially weighted in each microglia subtype using gene module**2**  Supplementary Data 2
Genes (428): ACSS3, ADGRL2, ADORA2B, AFF3, AHI1, ALG6, ALMS1, ALOX15, ANKRD33B, ANLN, ANP32B, ANP32E, APBA2, ARHGAP11A, ARHGAP31, ARHGAP6, ARHGEF39, ARMH2, ART1, ART5, ASPM, ASPN, ATAD2, ATP10A, ATP2A3, AURKA, AURKB, AUTS2, B3GALNT2, BACH2, BAHCC1, BARD1, BCL11A, BCL7A, BNIP3L, BORA, BRCA1, BRCA2, BRI3BP, BRIP1, BTD, BUB1, BUB1B, C10orf143, C19orf44, CCDC121, CCDC138, CCDC18, CCDC3, CCDC85C, CCDC88A, CCNA2, CCNB1, CCNF, CD200R1L, CD37, CD38, CDC20, CDC25C, CDC27, CDC45, CDC6, CDCA2, CDCA5, CDCA7L, CDCA8, CDH4, CDIN1, CDK1, CDK5RAP2, CDKAL1, CDKN3, CDT1, CENPA, CENPC, CENPE, CENPI, CENPL, CENPN, CENPO, CENPP, CENPU, CEP120, CEP128, CEP135, CEP192, CEP43, CEP44, CEP55, CEP70, CHAF1A, CHEK1, CHEK2, CIP2A, CISD2, CIT, CKAP2L, CKAP5, CLSPN, CRACR2A, CRHR2, CUL4A, CYSLTR1, DAP, DAPK2, DBF4, DCLRE1A, DDX11, DEK, DENND5B, DEPDC1, DEPDC1B, DHRS7B, DIAPH3, DLGAP5, DLST, DNA2, DNTT, DPY19L1, DSN1, DTL, DTX1, DUSP4, E2F2, E2F7, E2F8, EBF1, ECM2, ECT2, EEF1AKMT2, EIF2AK3, ELF5, ELMOD3, EME1, ENAH, EPX, ERI2, ERN2, ESCO2, ESPL1, EXO1, EZH2, FAM107B, FAM111A, FAM185A, FANCA, FANCC, FANCD2, FANCI, FANCM, FBXO38, FBXO43, FBXO5, FBXW4, FCMR, FOXM1, FOXO1, FSD1L, FYCO1, G2E3, GALNT10, GAS2L3, GFRA1, GFRA3, GGH, GLOD5, GMNN, GNG10, GPR87, GPSM2, GRB10, GSTCD, GTF2H1, GTSE1, H1-3, H1-5, H2AZ2, HACE1, HAUS2, HDC, HELLS, HGF, HJURP, HMGB2, HMGN1, HMMR, HNRNPD, HP1BP3, HSH2D, IKZF2, IL7R, ING1, INMT, IQGAP3, ITGB3BP, JAK2, KATNA1, KCNQ5, KDM4B, KIAA0586, KIAA1328, KIF11, KIF14, KIF15, KIF18A, KIF20A, KIF20B, KIF23, KIF2C, KIF7, KIFC1, KIN, KLHL3, KNL1, KNSTRN, KNTC1, KPTN, L3MBTL3, LARP1B, LCT, LEF1, LIN54, LIN9, LMNB1, LRRCC1, LRRD1, MAIP1, MASTL, MCM10, MCM4, MCM5, MCM6, MCM8, MED1, MEGF6, MELK, METTL4, MIS18A, MIS18BP1, MKI67, MLX, MMS22L, MNAT1, MND1, MRE11, MS4A1, MS4A2, MSH2, MTBP, MTFR2, MXD3, MYBL1, MYBL2, MYH11, MYO5C, MYRFL, NASP, NCAPD3, NCAPG, NCAPG2, NCAPH, NDC1, NDC80, NEIL3, NEK2, NEMP2, NEURL1B, NGFR, NIBAN3, NONO, NSD2, NUF2, NUP37, NUSAP1, ODAD1, ODF2, OGN, OIP5, OLFM2, ORC1, ORC2, PARD6G, PARPBP, PAX5, PAXIP1, PDE7A, PHF19, PIF1, PIP5K1B, PLEKHA5, PLK1, PLK4, PNPLA1, POC1A, POLA1, POLD3, POLE, POLH, POLQ, PPA2, PRELID2, PRIM2, PRKDC, PRR11, PSMA6, PSRC1, PTBP2, PXK, R3HDM1, RAB23, RACGAP1, RAD18, RAD21, RAD54L, RALGPS2, RASL12, RBBP8, RBL1, RBMS3, RC3H2, RECQL4, REXO5, RFC3, RFX2, RGS18, RIF1, RNF144A, RRAD, RRM2, RTKN2, RTTN, SACK1D, SAMD13, SAPCD2, SCLT1, SCN11A, SECISBP2, SERPINB10, SESTD1, SGO1, SGO2, SHCBP1, SHLD2, SHQ1, SKA1, SKA2, SKA3, SLC10A7, SLC18A2, SLC22A4, SLC24A3, SLC47A1, SLC7A9, SLTM, SMARCC2, SMC1A, SMC2, SMC4, SMC6, SNED1, SNRK, SORD, SP110, SPAG16, SPC24, SPOPL, SS18, STAC, STAT2, STIL, STX1A, SUN2, SUPT20H, SYNE2, TADA2A, TAF4, TAOK3, TAPT1, TBC1D32, TCF20, TERF1, TFDP1, TFR2, TGFB3, TICRR, TIMELESS, TIPIN, TMC8, TMEM156, TMEM245, TMPO, TMTC4, TOM1L1, TOP2A, TOPBP1, TPX2, TRA2B, TRAIP, TRIM37, TROAP, TTC7A, TTK, TTLL5, TTPA, UBAC2, UBE2E2, UBE2T, UHRF1, UHRF2, UPF3B, VRK1, VSTM1, VWA5A, VWC2L, WDHD1, WDR62, WNT9A, XRCC2, ZDHHC13, ZGRF1, ZNF43, ZNF441, ZNF449, ZNF596, ZNF804A, ZPBP, ZWILCH, ZWINT

Column: 41467_2022_33140_MOESM5_ESM.xlsx-322320_3_data_set_6842449_rh6lh-MIC_Knn_m10
Caption: segregation, we identified pathways that are differentially weighted in each microglia subtype using gene module**2**  Supplementary Data 2
Genes (243): AAGAB, ACAD8, ACVR1C, AFG1L, AGPAT5, AKR1B10, ALDH5A1, ALDH7A1, ALG13, ALG8, ANO5, AP4E1, ASMT, ASMTL, ATG10, ATL2, BEGAIN, BFAR, BRD8, C11orf58, C1orf54, C21orf91, CABIN1, CAMK4, CAND1, CASP3, CATSPERE, CBX5, CCDC12, CCDC14, CCDC158, CCDC175, CCDC186, CCDC78, CD101, CD24, CD247, CEP95, CFAP299, CHKA, CLIC4, CLPX, CMTM8, CNOT1, CNOT6L, CNST, COL5A1, CORO2A, CREB1, CRTC3, CSNK1G1, CSTPP1, CTNNBL1, CWC27, CWF19L2, CXCR4, CYP39A1, DAGLA, DCLK1, DDHD2, DDX21, DIXDC1, DNAH9, DNMT1, DPY19L4, DYNC1LI2, EBAG9, ECT2L, EFCAB11, EIF2AK2, EMSY, ERGIC2, ERICH1, ETNK1, ETS1, FAM133B, FARP2, FAT3, FIGN, FNBP1L, FSD2, G6PD, GALNT18, GART, GIGYF2, GLI3, GLTP, GMPPA, GNAI2, GPKOW, GPR139, GRAP2, GRIN2B, GYPC, HECA, HEG1, HELQ, HLA-DMA, HNRNPM, HRH2, HROB, HSPA4, IL18R1, IL7, IMPG2, INO80D, INSYN1, ITGA6, KCNH2, KIAA0513, KIAA1549L, KIF17, KLHL27, KLK2, KLRD1, LCLAT1, LGALS8, LHFPL4, LPCAT3, LRRC26, LUC7L3, LY96, MAP2K3, MAST2, MCCC1, MECP2, MRTFB, MTFMT, MTHFD1, MTM1, MTOR, NAALADL2, NAB1, NCAPD2, NEDD1, NFX1, NLN, NLRX1, NPAT, NR1H2, NR2C2, NUAK2, NUP93, OMD, OSBPL3, PBLD, PGAP2, PIGF, PIGK, PKN3, PKP4, PLEKHA3, PLEKHG2, PLXNB1, POC5, PPP4R4, PRMT2, PRMT9, PSENEN, PSMG4, PSTK, PTPN4, PTPRJ, QSER1, RAB29, RAD17, RALGPS1, RFC5, RHBDL2, RIC8B, RIPK2, RNF214, RNF8, RPS18, RPS6KA2, RPS7, RUNX2, RUNX3, SAP30, SARAF, SEC23IP, SEH1L, SENP1, SERPINA11, SFMBT1, SH2D3C, SH3RF1, SI, SINHCAF, SKAP1, SLC25A25, SLC35B3, SLC38A12, SLC39A9, SLC46A3, SLIT1, SLIT3, SLX4IP, SMC3, SNX4, SOBP, SPAST, SPATA1, SPC25, SPSB1, SRSF4, ST18, STPG2, SYNRG, TACC3, TAF13, TASP1, TCF7L1, TCFL5, TDG, TFB2M, TMBIM6, TNIK, TNIP1, TOX, TRAPPC4, TRIM7, TRMT6, TSHR, TSLIG1, TTC9, TXK, TXNL1, TYK2, UBAP2L, USP37, VEGFA, VIM, VPS37A, WDR59, WNT2B, XRN2, ZBTB40, ZCCHC17, ZFHX4, ZFYVE9, ZNF326, ZNF410

Column: 41467_2022_33140_MOESM5_ESM.xlsx-322320_3_data_set_6842449_rh6lh-MIC_Knn_m11
Caption: segregation, we identified pathways that are differentially weighted in each microglia subtype using gene module**2**  Supplementary Data 2
Genes (248): AADAC, ABCA1, ABCA6, ACSM5, ADAMTS3, ADAMTSL5, ADAP2, AJAP1, AK5, ALS2CL, ANKH, AOPEP, APPBP2, ARHGAP10, ARMC2, ARMC9, ASGR2, ASIC2, ATG7, ATP2B4, ATP6V0D2, ATRNL1, BAALC, BBS5, C6orf62, C9orf85, CALCRL, CAPN2, CBLB, CCDC141, CCDC15, CCDC170, CCL16, CD163, CD28, CD36, CD99L2, CELF4, CILK1, CLCN5, CLEC2B, COXFA4L3, CPNE8, CRPPA, CTSK, CTSS, CXCL8, CYB561A3, CYP11A1, DAB2, DCPH1, DCSTAMP, DDX60L, DGKG, DLC1, DNAAF11, DNM1, DNMBP, DOCK1, DSEL, EOGT, EPAS1, EPB41L3, EPS15, EPSTI1, ERBB3, ERGIC1, ESR1, ETV3L, EXOC6B, EYA2, F13A1, FAM13A, FAM20C, FAP, FBXL7, FCHO2, FHL2, FHL5, FMO5, FNBP1, FNIP2, FOSL2, GALM, GALNT14, GASK1B, GATB, GCG, GIMAP8, GNB1L, GNPTAB, HDLBP, HGSNAT, HNMT, HPGD, HPGDS, HPS1, HSD17B11, HTR2B, IFITM10, IFNAR1, IGFBP2, IL16, IL1A, ILDR1, INF2, INPP5F, INSIG1, INSR, ITGA8, ITGA9, ITSN1, KCNG1, KCNK1, LAMA2, LCA5, LGALS3, LIMA1, LIPA, LPAR3, LRRC75A, LYSMD3, LYVE1, M1AP, MALT1, MED14, MET, MFHAS1, MID2, MITF, MLANA, MRC1, MS4A4A, MS4A5, MS4A7, MSTN, MTSS1, MTSS2, MUC7, MYO10, MYO1B, MYO1C, MYO5A, NBAS, NDST1, NDUFS1, NFATC1, NFE2L2, NPR3, NTN4, NYAP2, OAS2, OPRPN, OSTM1, OTOGL, P2RX4, P3H2, PALLD, PANX1, PAPSS2, PARD3B, PDE7B, PEPD, PHKA1, PHLDA3, PI4K2A, PIK3IP1, PITRM1, PLEKHM1, PLXNA2, PMP22, PPARG, PPFIBP1, PPM1H, PPM1K, PRKCQ, PRKN, PSD3, PSD4, PTPRB, PTPRQ, RAB7B, RAI14, RAMP1, RBM47, RENBP, RFESD, RGL1, RGMA, RGS22, RGS6, RMND1, RPS6KC1, RRAGD, SBF2, SDC4, SDCBP, SGPL1, SH3RF2, SIGLEC15, SLC16A10, SLC19A3, SLC35D4, SLC38A6, SLC9B2, SMS, SMYD3, SNX24, SNX30, SNX7, SNX9, SOX15, SPATA6, SPATC1L, SPATS2L, SPIC, SPIRE1, SPP1, STAB2, STEAP4, STK3, STT3A, STUM, STX3, SULT1B1, SYDE2, SYNJ1, SYT6, TAF5, TBX1, TEKT3, TFRC, TMEM106B, TMEM37, TNS1, TRPC6, TSHZ3, UACA, UBA3, USP40, VAV3, VEGFC, VSIG4, WDFY1, WWC2, WWP1, ZCCHC24, ZNF385D

Column: 41467_2022_33140_MOESM5_ESM.xlsx-322320_3_data_set_6842449_rh6lh-MIC_Knn_m12
Caption: segregation, we identified pathways that are differentially weighted in each microglia subtype using gene module**2**  Supplementary Data 2
Genes (53): AKR1C2, ANK1, ARHGEF37, ARMC8, BLVRB, BTRC, CENPH, CR1L, DMTN, DTD2, DYNC1I2, EIF2AK1, EPB42, EPOR, FAM117A, FECH, FRRS1, GPR155, HEMGN, KEL, KLF3, KMT5A, MBOAT2, OSBP2, PABIR2, PBK, PBX1, PGM2L1, PHLPP2, PLEK2, PSMF1, REPS2, SEMA5A, SERHL2, SLC22A16, SLC25A21, SLC25A37, SLC4A1, SLFN14, SNCA, SOX6, SPON1, SPTA1, STYX, SYNPO2, TMEM63C, TMOD1, TRAK2, TRIM10, TSPAN11, TSPAN33, XPO7, ZNF563

Column: 41467_2022_33140_MOESM5_ESM.xlsx-322320_3_data_set_6842449_rh6lh-MIC_Knn_m13
Caption: segregation, we identified pathways that are differentially weighted in each microglia subtype using gene module**2**  Supplementary Data 2
Genes (46): ANAPC7, BNIP3, BTF3, C1orf174, C1orf35, CACHD1, CACNA1B, CARTPT, CHD8, CNNM2, COL5A2, CREB3, DDX42, ELP6, ENSA, EPHA3, FADS1, FGFR1, FOS, GDAP1L1, GRAMD1C, HYCC2, LPAR1, MCCC2, MMP13, MMP16, NPRL3, P3H4, PARVB, PDGFC, PDLIM7, PHPT1, POFUT1, RAB32, SVOP, TBX15, TM2D1, TMEM50A, TRAPPC3, TTBK1, TUBG2, UEVLD, ZFPM2, ZMAT1, ZNF207, ZSWIM5

Column: 41467_2022_33140_MOESM5_ESM.xlsx-322320_3_data_set_6842449_rh6lh-MIC_Knn_m14
Caption: segregation, we identified pathways that are differentially weighted in each microglia subtype using gene module**2**  Supplementary Data 2
Genes (43): ACOD1, ADAM15, ADAR, AHSA1, C9orf72, CALM3, CD82, CDC16, CSGALNACT2, CWC25, DDX60, DNAH6, DZIP3, EPG5, FAM76B, FLNB, FRZB, GPR137, GPX7, IWS1, LIPK, LUC7L, MAGED1, MORF4L1, MRPS31, NEBL, ODR4, PSMA7, PTP4A1, RAD23A, RBM38, RCHY1, SCAP, SEPSECS, SLC36A4, TLDC2, TRAPPC12, TRMT2B, TUFM, UFD1, WDR44, ZBED6, ZC3H4

Column: 41467_2022_33140_MOESM5_ESM.xlsx-322320_3_data_set_6842449_rh6lh-MIC_Knn_m15
Caption: segregation, we identified pathways that are differentially weighted in each microglia subtype using gene module**2**  Supplementary Data 2
Genes (43): ALKBH2, ARHGAP33, ASIC4, ATP8A2, C2orf76, CATSPERT, CCBE1, CNTN5, COLQ, CORO2B, CRYBA2, CSF1, DGKK, ENPEP, GPR137C, HTR7, IMMP2L, ITK, JPH3, LAMA5, LDAH, MACROD2, MIPOL1, MKLN1, MYEF2, NPR2, PAMR1, PECAM1, PFKFB2, PIKFYVE, PODN, PRKG1, SH3YL1, SHTN1, SRRM4, TENM1, TLR1, TP63, TRAPPC6B, UBE2V1, UNC5D, ZNF507, ZSCAN20

Column: 41467_2022_33140_MOESM5_ESM.xlsx-322320_3_data_set_6842449_rh6lh-MIC_Knn_m16
Caption: segregation, we identified pathways that are differentially weighted in each microglia subtype using gene module**2**  Supplementary Data 2
Genes (31): ALG14, ALKBH1, APEH, CNBD2, COPRS, DISP1, GADD45GIP1, GRM8, HRG, ICAM3, IGFBP4, KAT2B, LRWD1, NRF1, OBSL1, PALM, PRDM10, PRR7, PTAR1, RELN, SNX20, STAC2, SWT1, TENT4B, TMEM64, TMEM87B, TRMT13, UBA1, WDR48, ZC3H7A, ZNF823

Column: 41467_2022_33140_MOESM5_ESM.xlsx-322320_3_data_set_6842449_rh6lh-MIC_Knn_m17
Caption: segregation, we identified pathways that are differentially weighted in each microglia subtype using gene module**2**  Supplementary Data 2
Genes (30): AASDHPPT, ABCB6, AFG2A, ASTN1, C6orf89, CASC3, CSAD, CSPG5, DOC2B, DPEP2, EIF3J, EXOSC5, FBXL14, FKBP4, GNPDA1, IDH3G, KLHL12, MPP3, MRPL52, NDE1, PIGX, SEMA6B, SENP2, SORCS3, SPAG1, SPG21, SZT2, TMEM168, TMEM170B, TTLL11

Column: 41467_2022_33140_MOESM5_ESM.xlsx-322320_3_data_set_6842449_rh6lh-MIC_PG_m1
Caption: segregation, we identified pathways that are differentially weighted in each microglia subtype using gene module**2**  Supplementary Data 2
Genes (1026): AAK1, ABCB7, ABCC1, ABHD18, ABI1, ACAP1, ACAP2, ACBD6, ACER3, ACO1, ACSS2, ACTR3, ADAM17, ADD1, ADIPOR2, ADK, AFAP1, AFTPH, AGFG1, AGPS, AHCTF1, AHCYL2, AHNAK, AKAP7, ALDH1L2, ALG5, ALKBH2, ALOX15, ANAPC1, ANAPC4, ANGEL2, ANKHD1, ANKIB1, ANKRD10, ANKRD12, ANKRD17, ANKRD31, ANKRD44, ANO6, AP1G1, AP3B1, AP5M1, AQR, ARB2A, ARFGEF2, ARFIP1, ARHGAP15, ARHGAP26, ARHGAP30, ARHGAP33, ARHGEF12, ARID1B, ARID2, ARID3B, ARID4A, ARIH1, ARL13B, ARL15, ARNT, ASB3, ASCC3, ASIC4, ATAD2B, ATF6, ATF7IP, ATL2, ATL3, ATM, ATOSA, ATP13A3, ATP2C2, ATP7A, ATP8A2, ATP9B, ATR, ATXN10, AUH, B3GALNT2, BATF, BAZ2A, BBS9, BBX, BCAS3, BCLAF1, BIRC6, BLTP1, BLTP3B, BNIP3L, BRCC3, BRD10, BRWD1, BRWD3, BTBD10, BTBD7, BTBD9, BTLA, C19orf44, C1orf54, C2CD5, C2orf76, CALHM2, CAMK4, CAMKMT, CAMSAP1, CAPN7, CAPZA2, CASD1, CASP3, CASP4, CAST, CATSPERT, CCAR1, CCBE1, CCDC186, CCDC91, CCNK, CCR6, CCSER2, CD101, CD200R1L, CD226, CD247, CD302, CD33, CD44, CD47, CD79A, CD86, CDC16, CDC73, CDK19, CDK8, CDKL5, CELF2, CEP170, CEP290, CEP295, CEP350, CEP83, CEP85L, CEPT1, CERT1, CFAP99, CHCHD3, CHD1, CHD1L, CHD6, CHIC2, CHORDC1, CHP1, CIB3, CIITA, CLASP2, CMC1, CMTM2, CNOT10, CNOT2, CNOT4, CNOT6, CNTLN, CNTN5, CNTRL, COG3, COG5, COLQ, COMMD10, COP1, COPS4, CORO2B, COX15, CPLANE1, CPQ, CPSF2, CPSF6, CRACR2A, CRADD, CREBBP, CREBRF, CROT, CRYBA2, CRYBG1, CRYL1, CSF1, CSNK1G3, CTBS, CTDSP2, CTDSPL2, CTPS2, CUL1, CUL2, CUL3, CUL4A, CUL5, CYP26A1, CYTH1, DAPK2, DARS1, DCAF13, DCAF17, DCAF5, DCLRE1C, DCP1A, DCP1B, DCP2, DDI2, DDX10, DDX50, DDX52, DENND10, DENND1A, DENND1B, DENND4C, DENND5A, DENND6A, DERA, DGKA, DGKK, DHX35, DHX9, DIAPH1, DIAPH2, DMTF1, DMXL1, DNAJC1, DNAJC13, DNMT1, DOCK11, DOCK7, DOCK8, DONSON, DPH1, DPYD, DRAM2, DRG2, DSCC1, DSN1, DTWD2, DUSP22, DUSP4, EBAG9, ECPAS, EDEM1, EEA1, EFNB2, EGLN1, EHBP1, EHF, EIF3A, EIF3H, EIF4ENIF1, ELMOD2, ELOVL6, ELP4, EMC2, ENPEP, EP300, EP400, EPC1, EPX, ERBIN, ERCC6L2, ERICH1, ERO1A, ETFA, ETS1, ETV4, EVI5, EXOC2, EXOC4, EZR, FAM120B, FAM120C, FAM13B, FAM184A, FAM20B, FANCL, FAR1, FARS2, FBXL17, FBXL20, FBXO11, FBXO25, FBXO38, FBXO4, FBXW11, FBXW2, FGGY, FKBP5, FLOT2, FOXO3, FRYL, FSIP1, FTO, FUBP1, FUS, FXR1, FYB1, FYCO1, GALC, GALNT7, GANAB, GAR1, GBE1, GBF1, GCFC2, GCH1, GDAP2, GDI2, GEN1, GFM2, GFPT1, GGH, GGNBP2, GGT5, GIGYF2, GLB1L, GLIPR1, GLMN, GLOD5, GLS, GMDS, GMFG, GNAI2, GOLGA4, GOLGA5, GOLGB1, GPATCH2, GPATCH2L, GPBP1, GPHN, GPR137C, GPR139, GRAP2, GSAP, GSK3B, GSR, GUCY1A1, GVQW3, HAAO, HACD4, HACL1, HAUS3, HAUS6, HBP1, HBS1L, HCFC2, HDC, HEATR5A, HECA, HECTD1, HECTD4, HELZ, HERC1, HERC4, HERPUD2, HGF, HIPK3, HK1, HMG20A, HNRNPA2B1, HNRNPU, HORMAD1, HPRT1, HPS5, HSD17B12, HTR7, HUWE1, IARS1, IBTK, ICE1, ICE2, IFT52, IFT88, IKZF2, IL15, IL18R1, IL1A, IMMP2L, IMMT, IMPA1, INPP4A, INTS7, IPO11, IPO8, IQGAP2, IRAK4, IREB2, ITFG1, ITGAL, ITK, ITM2B, ITSN2, JAK1, JAK2, JKAMP, JMJD1C, JPH3, KANSL1, KANSL2, KAT6A, KAT6B, KCMF1, KCNK17, KCTD3, KDM2A, KDM3A, KDM4C, KDM5A, KDM6A, KDM7A, KIAA0319L, KIF13A, KLF3, KLHL24, KLHL28, KLHL5, KLK2, KLRB1, KLRD1, KMO, KMT2C, KMT2E, KPNA3, KPNA4, L3MBTL3, LAMA5, LARS1, LARS2, LDAF1, LDAH, LGALS8, LHPP, LIN52, LMAN2L, LMLN, LNPEP, LPXN, LRBA, LRIG1, LRPPRC, LRRC40, LRRK2, LTB, LYZ, MACO1, MACROD2, MAML3, MAN2A1, MAP2K5, MAP2K6, MAP3K2, MAP3K20, MAP3K3, MAPK9, MARK3, MBD2, MBD5, MBNL1, MCUB, MDFIC, MDM4, MED1, MED13L, MED14, MED23, MEIS1, METAP1, METTL15, METTL25, MFSD1, MFSD8, MGA, MGAT1, MGME1, MINDY2, MINDY3, MIPEP, MIPOL1, MKLN1, MLH1, MLLT10, MOB1A, MORC3, MRPS27, MS4A2, MS4A6A, MSH3, MSRB3, MTF2, MTFMT, MTHFD2L, MTR, MTREX, MTRR, MTUS1, MVB12B, MYEF2, MYO1G, MYO9A, MYSM1, N4BP2L1, N4BP2L2, NAA16, NAA35, NAB1, NAP1L1, NARS2, NCKAP1L, NCOA2, NCOA4, NCOR1, NDUFAF2, NEK7, NEMP2, NFATC3, NFKB1, NFXL1, NHSL2, NIBAN2, NIPAL3, NIPBL, NKTR, NLK, NLRP7, NLRX1, NME7, NNT, NOTCH2, NPR2, NR3C1, NR3C2, NR6A1, NRG1, NSMAF, NT5C2, NT5DC1, NUAK2, NUBPL, NUMA1, NUMB, NUP210, NUP93, NXPE3, ODF1, ODF2L, OGA, OGT, OLA1, OMA1, OPA1, ORC4, OSBPL11, OSBPL3, OSBPL9, OSTF1, OXNAD1, PABPC1, PAMR1, PAN3, PAPOLA, PAPOLG, PARG, PARP8, PCCA, PCCB, PCF11, PCID2, PCMTD1, PCMTD2, PCNX1, PCNX4, PDCD4, PDCD6IP, PDE3B, PDS5A, PECAM1, PELI2, PFKFB2, PFKFB3, PGGT1B, PHAF1, PHF14, PHF21A, PHF3, PHKA2, PIAS1, PIAS2, PICALM, PIGN, PIK3C2A, PIK3C3, PIK3CA, PIK3CG, PIK3R6, PIKFYVE, PIP4K2A, PITPNA, PITPNB, PKN3, PLEKHG3, PLEKHM3, PLSCR4, PM20D2, PNPLA1, POC1A, POC1B, POC5, PODN, POLK, POLR2B, POT1, POU2F1, PPA2, PPHLN1, PPM1B, PPP1R10, PPP1R12B, PPP2R2A, PPP2R2D, PPP2R5E, PPP3CA, PPP3CC, PPP3R1, PPP4R2, PPP4R3A, PPP4R4, PPP6R3, PRCP, PREP, PRKG1, PRMT2IP, PRMT3, PRPF39, PRPF40A, PRRC2C, PRSS57, PRTG, PSEN1, PSMD1, PSMD14, PSME4, PSMG2, PSPC1, PTBP2, PTEN, PTPN12, PTPN13, PTPN2, PTPN4, PTPRC, PTPRK, PUM1, PUM2, PUS10, QTMAN, R3HCC1L, R3HDM1, RAB11FIP2, RAB11FIP3, RAB21, RAB31, RAB3GAP2, RAB40B, RAB4A, RABGAP1, RABGAP1L, RAD51B, RALGAPA1, RALGAPB, RAPGEF2, RARA, RARS2, RASGEF1B, RASGRP1, RASSF1, RASSF3, RB1CC1, RBBP6, RBM17, RBM22, RBM26, RBM33, RBM39, RBM43, RBPMS, RC3H1, RCAN3, RCOR3, RECQL4, RECQL5, REL, RELCH, REPS1, RESF1, REV3L, RFC5, RGS18, RHOA, RICTOR, RIMS4, RIPK1, RLF, RMND5A, RNF111, RNF125, RNF185, RNF216, RNGTT, RNPC3, ROCK1, ROCK2, RP2, RPRD1A, RPS6KA5, RREB1, RSBN1, RSF1, RSRC1, RUNX1, RYK, SACM1L, SAMD13, SAMHD1, SAMTOR, SARAF, SAXO6, SCAF11, SCAF8, SCAPER, SCML2, SCML4, SCYL3, SDCCAG8, SDHC, SEC16A, SEC24D, SEMA3C, SENP7, SERPINB10, SESN1, SESTD1, SETD2, SETD5, SETDB2, SETX, SF3B1, SF3B3, SFPQ, SGK3, SH2D4B, SH3YL1, SHTN1, SIAH1, SKAP1, SKAP2, SLA, SLAIN2, SLC10A7, SLC18A2, SLC18B1, SLC23A2, SLC24A3, SLC25A25, SLC25A36, SLC30A7, SLC30A9, SLC35B3, SLC35E3, SLC38A2, SLC39A8, SLC46A2, SLC47A1, SLC49A4, SLC4A7, SLC9D1, SLF1, SLF2, SLTM, SMAD4, SMAP1, SMAP2, SMARCA2, SMPD3, SMURF1, SNAPC4, SND1, SNRK, SNRNP48, SNX13, SNX2, SORD, SP3, SPAG6, SPATA18, SPIDR, SPINT2, SPOP, SPOPL, SPTSSA, SRBD1, SREK1, SRFBP1, SRP72, SRRM4, SRSF10, SRSF4, SS18, SSBP2, SSH2, ST8SIA4, STAG1, STAG2, STAM2, STAT1, STAT5B, STAU2, STK10, STK17A, STK33, STK4, STRN, STRN3, STT3B, STX18, SUCLG2, SUPT3H, SYK, SYNCRIP, TAB3, TAF15, TAF2, TAF4, TAOK1, TASOR, TBC1D1, TBC1D22A, TBC1D23, TBC1D5, TBCK, TBL1XR1, TBP, TCAIM, TCF12, TCF4, TDP2, TDRD3, TDRP, TENM1, TENT2, TEX9, TFG, TGDS, THOC2, TIAL1, TIAM1, TIAM2, TIMM23, TIMMDC1, TJP1, TLE4, TLK1, TLR1, TM7SF3, TM9SF2, TM9SF3, TMA16, TMBIM6, TMCC1, TMEM123, TMEM131, TMEM156, TMEM161B, TMEM236, TMEM243, TMEM248, TMEM39A, TMEM65, TMEM71, TMEM87A, TMF1, TMOD3, TMX3, TNFAIP8, TNFRSF1A, TNFRSF1B, TNIK, TNKS2, TNPO1, TNPO3, TNRC6A, TNRC6B, TOP1, TOP2B, TOX, TP53INP1, TP63, TPK1, TPM1, TPPP2, TRAF3IP2, TRAF5, TRAPPC13, TRAPPC6B, TRAPPC8, TRIM22, TRIO, TRIP11, TRIP12, TRIT1, TRPS1, TRRAP, TSG101, TSHZ1, TSPAN17, TTC14, TTC21B, TTLL5, TTN, TTPA, TUBD1, TUBGCP3, TUBGCP4, TUT7, TXK, U2AF2, U2SURP, UBA6, UBE2K, UBE2V1, UBE2Z, UBE3A, UBE3C, UBL3, UBLCP1, UBN2, UBR1, UBR2, UBR3, UBR5, UBTD2, UCHL3, UFL1, UFM1, UHRF1, UMAD1, UNC5D, UQCC1, URI1, USO1, USP15, USP16, USP25, USP3, USP34, USP45, USP47, USP48, USP53, USP6NL, UTP18, UVRAG, VAPB, VCAN, VEGFA, VIRMA, VPS13C, VPS13D, VPS39, VPS41, VPS54, VRK2, VTI1A, VWA5A, VWA5B2, VWA8, WAC, WARS2, WASHC4, WASL, WDFY3, WDPCP, WDR33, WDR41, WDR48, WDR7, WDR70, XAF1, XPO4, XPO6, XPR1, XRCC4, XRN2, XYLT1, YME1L1, YTHDC2, ZBTB25, ZBTB40, ZBTB44, ZC3H13, ZC3H6, ZC3HAV1, ZCCHC7, ZDHHC17, ZEB2, ZFX, ZMYM1, ZMYM2, ZMYM4, ZNF106, ZNF16, ZNF25, ZNF292, ZNF362, ZNF398, ZNF407, ZNF420, ZNF44, ZNF441, ZNF507, ZNF517, ZNF546, ZNF644, ZNF879, ZRANB1, ZSCAN20, ZXDC

Column: 41467_2022_33140_MOESM5_ESM.xlsx-322320_3_data_set_6842449_rh6lh-MIC_PG_m2
Caption: segregation, we identified pathways that are differentially weighted in each microglia subtype using gene module**2**  Supplementary Data 2
Genes (863): AARS1, ABCA5, ABHD8, ACHE, ACSL3, ADAM23, ADARB1, ADGRV1, ADIRF, AFG3L2, AGAP2, AGAP3, AGL, AHSA1, AIP, AK1, AKAP11, AKAP12, AKIP1, AMPH, ANK2, ANKRD29, ANKRD46, ANKRD9, ANOS1, ANTKMT, ANTXR1, AP2A1, AP2B1, AP3B2, AP3M2, APBB1, APC, APLP2, APOLD1, APPL1, ARF5, ARHGAP20, ARHGAP29, ARHGAP5, ARHGDIA, ARHGEF25, ARHGEF3, ARHGEF7, ARHGEF9, ARPC2, ARPP19, ARX, ASB8, ASXL3, ATF4, ATL1, ATP13A2, ATP1A1, ATP1B1, ATP2A2, ATP2B1, ATP2B2, ATP2B3, ATP5F1C, ATP5F1D, ATP5IF1, ATP5MC1, ATP5PB, ATP6AP2, ATP6V1A, ATP6V1B2, ATP6V1C1, ATP6V1F, ATP6V1G1, ATP6V1H, AURKAIP1, AXIN2, AZIN1, B4GALT6, BAG1, BAIAP2, BASP1, BEX3, BHLHE40, BNIP2, BRI3, BRINP2, BRSK1, BSCL2, BTBD3, BTBD8, BZW1, C12orf76, C1QL3, C1orf52, C2orf72, C2orf80, C8orf88, CA11, CAB39L, CABP1, CACNB3, CALM2, CALM3, CALY, CAMK1, CAMK2A, CAMK2B, CAMK2D, CAMK2N1, CAMKK1, CANX, CAP2, CARTPT, CASP2, CBX6, CCDC127, CCDC136, CCDC181, CCDC82, CCDC85A, CCDC85B, CCDC9, CCDC92, CCKBR, CCT7, CDC14B, CDC40, CDC42EP5, CDK16, CDKL2, CDKN1B, CDKN2D, CDS1, CELF3, CELF4, CELSR2, CEND1, CENPV, CEP15, CHMP1A, CHMP5, CHN1, CHRNA2, CIAO2B, CIAPIN1, CIPC, CIRBP, CISD1, CITED1, CKAP4, CKB, CLCN4, CLIP2, CLIP3, CLIP4, CLPP, CLSTN1, CLSTN3, CLTC, CLU, CMAS, CMTR1, CNKSR2, CNNM1, CNRIP1, CNTNAP4, COBL, COL4A6, COPS8, CORT, COX5B, COX7A2, COX7A2L, COX7B, COX8A, CPE, CPLX2, CPNE5, CPNE6, CPNE7, CREG2, CRHBP, CRMP1, CRYM, CSDE1, CSNK2B, CSPG5, CTNNB1, CTSL, CTTN, CWC15, CXADR, CXCL14, CXXC4, CYB561, CYSTM1, DAD1, DDAH1, DDX1, DDX24, DDX3X, DDX42, DDX5, DHX40, DIPK1B, DIRAS2, DKK1, DKK3, DLG3, DLK2, DLX1, DNAJB14, DNAJB6, DNAJC6, DNAJC7, DPF1, DPP6, DPYSL2, DPYSL4, DRAP1, DSTN, DUSP1, DUSP8, DYNC1I1, EAF1, ECSIT, EEF1A2, EFHC1, EFR3A, EGR1, EGR3, EIF1, EIF1B, ELAPOR2, ELAVL4, ELOVL4, EMX1, EMX2, ENC1, ENO2, ENPP5, ENSA, ENTPD4, EPN3, ERRFI1, ESRRA, ETS2, EXTL2, FABP3, FAIM2, FAM131A, FAM171B, FAM174A, FAM219A, FAM241B, FAM3C, FAM81A, FAU, FBXO3, FBXW5, FBXW7, FEM1B, FEZF2, FGF1, FGF12, FHL1, FIS1, FJX1, FKBP2, FKBP3, FMR1, FNDC5, FSTL5, FTL, FXYD1, GABBR1, GABBR2, GABRA1, GABRA3, GABRA4, GABRD, GABRG2, GAD1, GADD45B, GAP43, GDA, GDAP1, GDI1, GET1, GFRA2, GIPC1, GLI4, GLRB, GNAO1, GNAS, GNAZ, GOT1, GPI, GPM6A, GPR107, GPR158, GPR22, GPR83, GPRASP1, GPRASP3, GRIA1, GRIA3, GRIA4, GRINA, GRK2, GSG1L, GUCY1B1, GUK1, H2AZ1, HABP4, HACD3, HADH, HAGHL, HAPLN4, HAPSTR1, HDAC11, HIBCH, HIPK1, HIVEP2, HLF, HOOK3, HRAS, HRH3, HSP90AA1, HSPA12A, HSPH1, HTATSF1, HTR2A, HTR2C, ICA1, ID2, IDH3B, IFI27L2, IFT22, IGFBP4, IGSF8, IMP4, INHA, INTS2, IPO5, IQSEC1, IRAG1, IRGQ, ITM2C, KBTBD2, KCNA2, KCNC1, KCNC2, KCNC3, KCNMB4, KCTD17, KIDINS220, KIF1A, KIF21A, KIF5A, KIF5C, KIF9, KIFAP3, KLC1, KLF10, KLF9, KLHL13, KLHL23, KNDC1, KRT17, L1CAM, LAMTOR3, LANCL1, LCMT1, LDLR, LGALS1, LGI1, LGI2, LGI3, LHX2, LIN7B, LIN7C, LINGO1, LMO1, LMO3, LMO4, LMO7, LNPK, LRP3, LRRC49, LSM5, LTN1, LUZP1, LYSMD2, LZTS3, MAGED1, MAL2, MAOB, MAP1A, MAP1B, MAP1LC3A, MAP2, MAP2K4, MAP6, MAP7D1, MAP7D2, MAP9, MAPK10, MAPRE3, MBNL2, MDH2, MED19, MED21, MFN2, MGST3, MICAL2, MKX, MLST8, MMD, MMP15, MOAP1, MOXD1, MPP2, MRAS, MRI1, MRPL3, MRPL40, MRPL51, MRPL52, MRPS21, MRPS30, MSMO1, MT3, MTCH1, MTFR1L, MTMR6, MTPN, MTX2, MYADM, MYCBP2, MYH10, MYL12B, MYT1L, NAA38, NAF1, NAP1L2, NAP1L3, NAPA, NCALD, NCDN, NCOA6, NCOA7, NDFIP2, NDUFA12, NDUFA13, NDUFA2, NDUFA3, NDUFA6, NDUFA8, NDUFB11, NDUFB2, NDUFB3, NDUFB5, NDUFB7, NDUFB9, NDUFS2, NDUFS3, NDUFS5, NDUFS8, NDUFV1, NDUFV2, NEFH, NEFL, NEFM, NELL2, NGEF, NGRN, NICOL1, NIPAL2, NME1-NME2, NMT2, NOVA1, NOXO1, NPC2, NPTX1, NPTXR, NR1D2, NR2F1, NR2F2, NR4A2, NRCAM, NRGN, NRIP3, NRN1, NRXN2, NSF, NSG2, NTNG1, NUAK1, NUCKS1, NUCLEOLIN, NUDC, NUDT11, NUDT16, NUDT21, NXPH3, NYAP1, OAT, OCIAD1, OLFM1, OPN3, OPRL1, OTUB1, PACSIN1, PAFAH1B2, PAK1, PCBP4, PCDH10, PCDH8, PCDHAC2, PCLO, PCP4, PCSK1, PCSK1N, PDE1A, PDE4DIP, PDHA1, PDP1, PDYN, PDZD11, PEG3, PFDN2, PFDN6, PFKP, PGBDF, PGP, PHB1, PHF24, PHYHIP, PHYHIPL, PIANP, PIBF1, PICK1, PIK3R1, PINK1, PINX1, PIP4K2B, PJA2, PKIG, PLEKHA6, PLEKHA7, PLEKHD1, PLEKHJ1, PLK2, PLPPR4, PLPPR5, PNKD, POLR2F, PPARGC1A, PPM1G, PPP1R9B, PPP2CB, PPP2R2C, PPP2R5D, PPP3CB, PRCC, PRDM8, PRDX6, PREPL, PRKACB, PRKAR1A, PRKCG, PRKCZ, PRPF19, PRRT2, PSMA1, PSMA4, PSMB1, PSMB10, PSMB3, PSMB4, PSMB5, PSMB6, PSMC5, PSMD2, PSMD3, PSMD7, PSMD8, PTGES2, PTGFRN, PTGIR, PTPN11, PTPN3, PTPRN, PTPRZ1, PTX4, PURA, PURG, PVALB, PXDNL, PYURF, RAB11FIP4, RAB14, RAB15, RAB2A, RAB39B, RAB3C, RAB5IF, RAB6A, RABAC1, RAI1, RALBP1, RANBP2, RAPGEFL1, RASGRF1, RASGRF2, RASL11B, RBBP7, RBM42, RBM44, RCAN2, RCN2, RDH5, REEP2, RETREG2, REX1BD, RGS16, RGS3, RGS4, RGS5, RGS7BP, RGS8, RHBDD1, RNASEH2C, RND1, RNF11, RNF34, RNF6, RNMT, RPH3A, RPL10A, RPL11, RPL18A, RPL23, RPL27, RPL28, RPL35, RPL35A, RPL36AL, RPL38, RPL8, RPL9, RPLP0, RPLP1, RPLP2, RPS11, RPS13, RPS15, RPS16, RPS23, RPS25, RPS28, RPS3, RPS5, RRM2B, RSPH14, RTN1, RTN4, RTN4R, RTN4RL2, RUNDC3A, RUSC1, RWDD2A, S100A1, S100A10, S100A6, SACS, SALL2, SATB1, SATB2, SCAMP5, SCAND1, SCG5, SCN1A, SCN2A, SCN2B, SCRT1, SDC3, SEC11C, SEC61G, SEMA7A, SERF2, SERGEF, SERINC1, SERPINE2, SETD6, SEZ6L2, SF3B4, SH2D5, SH3GL2, SHISA4, SHOX2, SIPA1L2, SLBP, SLC10A4, SLC12A5, SLC17A6, SLC22A17, SLC25A12, SLC25A22, SLC25A27, SLC25A3, SLC25A46, SLC30A3, SLC30A6, SLC36A1, SLC39A10, SLC4A10, SLC5A7, SLC60A1, SLC6A17, SLC9A6, SLITRK4, SMARCA1, SMARCA5, SMYD2, SNAP25, SNAP91, SNCG, SNRPD1, SOD1, SOX5, SOX9, SP9, SPAG7, SPARCL1, SPRY1, SPTBN1, SRCIN1, SRP14, SSBP3, SST, SSX2IP, ST3GAL4, ST3GAL5, ST6GAL2, ST6GALNAC6, STARD10, STARD3NL, STEAP2, STIP1, STMN2, STMN3, STOML2, STRAP, STRBP, STXBP1, SUCLA2, SV2A, SYBU, SYN1, SYN2, SYNDIG1, SYNPO, SYP, SYT1, SYT11, SYT13, SYT4, SYT5, TACC2, TAFA2, TAGLN3, TAMALIN, TAX1BP1, TBR1, TCEAL2, TCEAL5, TCF7L2, TEF, TERF2IP, TEX264, THRA, THRB, THY1, TIMM8B, TIPRL, TLCD3B, TM2D3, TMEM130, TMEM147, TMEM151B, TMEM160, TMEM255B, TMEM35A, TMEM59L, TMEM74B, TMOD2, TOMM20, TPGS1, TRAPPC3, TRAPPC4, TRHDE, TRIB2, TRIM2, TSPAN13, TSPYL4, TTC3, TTC9B, TTI1, TUBA4A, TUBA8, TUBB, TUBB2A, TUBB4A, TUBB4B, TXN2, TYRO3, UBB, UBE2Q1, UBE2S, UBXN6, UNC80, UQCRB, UQCRQ, USF2, USP11, USP22, USP33, USP5, UTP23, UTS2, VAMP4, VAT1L, VDAC1, VDAC3, VPS28, VSIG8, VSNL1, VSTM2L, WASF1, WDR45B, WDR47, WNT3, WSB2, YJEFN3, YPEL5, YTHDF2, YWHAB, YWHAG, YWHAQ, ZBTB38, ZDBF2, ZDHHC23, ZFAND5, ZFTRAF1, ZHX1, ZIC1, ZMIZ2, ZMYND11, ZNF23, ZNF358, ZNF365, ZNF428, ZNF483, ZNF503
